Gene lists read by software from the paper's tables and supplementary files (Rummagene). Names were converted to human gene symbols, whatever the organism studied; row order is not kept.

Genes (98): MAVS, EXOC4, SLFN5, TNFRSF10A, SMCHD1, PYCR1, PSMB10, KRT2, CLIC4, IMPA2, SPTLC2, BAZ1A, MLKL, STAT1, GCLC, SRGAP2, VMP1, BUB1, MAP3K5, HSPA4L, ANP32B, TEAD1, HELZ2, ISG20, COPB2, ITIH4, ARMCX3, ME1, STAT2, MSMO1, LRRCC1, NQO1, ARSB, SEC62, GPD2, BLVRA, CMPK2, UBE2S, PSME2, RPL22, ERAP2, PSMB9, TBC1D17, PABPC4, HMOX1, FTL, LGMN, PSMA6, STAT3, HSPA1L, ALDOB, ACOT13, GIMAP5, IFIT5, JUP, TRNT1, PDCD4, LIMS1, ERLEC1, UBA6, CLIC5, ITIH2, PSMB8, SERINC2, PTGFRN, LDHAL6A, PDK1, ANXA10, PSAT1, CFB, PNP, ZC3HAV1, KRT1, ASCC3, GTF2E1, TMEM177, POP1, NCAM1, TOR1AIP2, STARD5, CDK18, EPB41L3, BLMH, IGFBP2, TINAGL1, CPT1A, GALM, THNSL1, GPX2, IGF2BP3, GALNT2, PPP1R10, SPTBN4, SP110, LMNB1, UGDH, IRF3, FSCN1
Column: 41467_2023_42610_MOESM5_ESM.xlsx-ISGs_in_bat_organoids-Unnamed_1
Caption: used to perform a comprehensive analysis of the cellular responses of JFB organoids to SARS-CoV-**2**  Supplementary Data 2

Paper: PMC10613288
